Gene lists read by software from the paper's tables and supplementary files (Rummagene). Names were converted to human gene symbols, whatever the organism studied; row order is not kept.

Genes (113): ABI3, ABTB1, ADTRP, ALPK2, APLN, ARHGAP22, ARHGDIB, BIRC3, BMF, C1orf198, CBR1, CBS, CCND2, CD40, CENPM, CHTF18, CKAP2L, CLSTN2, COL11A1, COL7A1, CORO7, CRIP2, CYRIA, DSG2, DUSP10, DYSF, ECSCR, ELMO1, EXTL1, F3, FAM89A, FANCA, FAR2, FGF1, FIGN, FMNL1, G0S2, GADD45G, GDF15, GDNF, GNAZ, GNGT2, GRAMD2B, GRPR, HAPLN1, HDAC9, IL1B, IL1RAPL1, IRAK1, KISS1, LAMB3, LARGE1, LFNG, LPXN, LRRC3, MAP3K9, MMP9, MN1, MXRA8, MYBL2, MYEOV, NCAM1, NES, NETO1, NETO2, NKX3-1, NR4A1, NTM, OPCML, OR2W3, PAX8, PCDHGB4, PDE1C, PDGFA, PIF1, PITX1, PITX2, PKNOX2, PMEPA1, POU2F2, PPFIA3, PPP1R13L, RASSF7, RELL2, ROBO4, S100A6, SERPINB7, SIGLEC15, SLC37A2, SLC38A1, SLITRK5, SORT1, SPC25, ST6GAL2, STMN3, SYT11, TEDC1, TEK, TFAP2C, TGFB2, THBS1, TIE1, TINAGL1, TMEM47, TNFRSF6B, TRIM58, TRIML2, TRPV2, VGF, VGLL3, WDR62, ZBTB46, ZIC2
Column: cr20164x7.xlsx-Early_passage-UP_regulated-gene
Caption: Up- and downregulated genes in SIRT6−/− hMSCs relative to WT hMSCs (early passage)  Click here for additional data file

Genes (237): ABLIM1, ACP7, ACTA2, ADA, ADAMTS14, ADAMTSL4, ADGRL2, AKR1C1, ALDH5A1, ANGPT1, ANXA10, ARPIN-AP3S2, ASIC1, ASS1, BCAM, BCHE, BIVM-ERCC5, C1QL4, CA11, CA12, CACNG7, CCDC80, CCDC85A, CCL2, CD24, CD70, CDCP1, CDH10, CDH6, CDKN2B, CEND1, CKB, CLDN11, CLU, COL12A1, COL3A1, COL4A6, COL5A3, COL6A3, COL9A2, COLEC12, COPZ2, CPEB1, CPQ, CRABP2, CRHBP, CRLF1, CXCL3, CXCL6, CXCL8, CYTL1, DET1, DGAT2, DIRAS1, DLK1, DNER, DOCK6, DOK5, DPP4, DPYSL3, ECHDC2, EGR1, ELFN2, ENPP2, EPAS1, EPB41L4B, EREG, ESM1, EVA1C, F2RL1, FAIM2, FAM107B, FGF2, FLT1, FOS, FRZB, FXYD6, GAL, GALNT14, GALNT18, GALNT5, GDF5, GEM, GMPR, GNG2, GPC6, GPR75-ASB3, GREM2, GRIA1, H1-2, H2BC21, HAND2, HAS2, HEPH, HHIP, HMOX1, HOXB2, HSPB8, HTRA3, ID2, IFI44, IGF2, IGFBP3, IL12A, IL1R1, INPP5F, ITGA2, ITGBL1, ITPR1, JAG1, KAZALD1, KAZN, KCNQ5, KLHL29, KRT19, KRTAP1-5, LAMA4, LDB2, LGALS3, LHX8, LIPG, LITAF, LPAR1, LRFN5, LRRC17, LXN, MAB21L1, MAB21L2, MALL, MATN2, MDK, MEIS1, MEIS3, MFAP4, MFAP5, MMP1, MMP17, MRAS, MXRA5, MYPN, NALF1, NEFM, NID2, NLRP2, NLRX1, NOTCH3, NPAS1, NPAS2, NPR3, NPTX1, NPTXR, NPW, NR2F1, NTN4, OLFM2, OSGIN1, PALM3, PAQR5, PBX1, PCDH18, PCDH9, PCDHA11, PCDHB16, PCDHGB6, PCSK1N, PDGFRA, PDGFRL, PDZRN3, PID1, PITPNC1, PLAT, PLEKHG4B, PLPPR3, PPP1R14A, PRDM16, PRR7, PRRX2, PRSS12, PRTFDC1, PTGES, PTGS1, PTGS2, PTX3, RAD50, RAMP1, RASL10B, RBP1, RGS2, SAMD11, SCG2, SEL1L3, SEMA3A, SEMA6B, SEPTIN5, SERPINF1, SFRP2, SH2D4A, SIRT6, SLC12A7, SLC18B1, SLC7A11, SMAD6, SMAD9, SOBP, SOX4, SPON2, SPTLC3, SQOR, STEAP1B, STK32B, SULF1, SULF2, TBX2, TCEAL7, TENT5A, TFPI, THBD, TM7SF2, TMEM119, TMEM121, TMEM132B, TMEM154, TMEM200C, TMEM35A, TMEM59L, TNFRSF11B, TNFSF9, TOX, TP53I11, TRH, TRPV4, TTYH2, UACA, VSTM2L, XYLT1, ZNF503, ZNF804A
Column: cr20164x7.xlsx-Early_passage-DOWN_regulated-Supplementary_information_Table_S1_Up-_and_downregulated_genes_in_SIRT6_hMSCs_relative_to_WT_hMSCs_early_passage
Caption: Up- and downregulated genes in SIRT6−/− hMSCs relative to WT hMSCs (early passage)  Click here for additional data file

Genes (187): ABI3, ABLIM3, ABTB1, ACSS3, ADGRL4, ADRB2, ADTRP, AFAP1L1, ALOX5AP, ALPK2, ANKHD1-EIF4EBP3, ANKRD1, ANKRD9, ANOS1, ANXA3, APOE, ARHGAP22, ARHGAP30, ARHGDIB, ARL4C, ARSI, ARVCF, ASB5, BAIAP2L1, BIRC3, BMF, BST2, BTN2A2, C1QTNF1, CBR1, CBS, CCND2, CD163L1, CD40, CDH13, CLSTN2, CNIH3, COBLL1, COL11A1, CORO7, COXFA4L3, CYP2S1, CYRIA, DDX60L, DKK2, DOCK4, DSC3, DSG2, DTX3, DTX4, DUSP10, DYSF, ECSCR, ELMO1, EPHB1, EPS8L2, F11R, F3, FGF1, FIGN, FOLR3, FUCA1, G0S2, GCNT2, GDF15, GDF6, GDNF, GDPD5, GNGT2, GPR4, GRPR, HAPLN1, ICAM5, IGFN1, IL17RE, IL1A, IL1B, IL1RAPL1, INKA2, IRAK1, IRF1, ITGA6, ITGB3, ITGB8, ITPR3, KIF5A, KISS1, KRT7, L1CAM, LAMB3, LARGE1, LFNG, LIN28B, LMCD1, LPXN, LRRC3, LUM, MAMDC2, MAML3, MAP3K7CL, MAP3K9, MARCHF9, MMD, MME, MMP9, MTSS1, MXRA8, MYEOV, MYO1D, MYRF, NCAM1, NCAM2, NEGR1, NES, NETO1, NETO2, NFKBIE, NRGN, NTM, ODAD2, OGFRL1, OR2W3, OSBPL3, PAX8, PCDHB5, PDGFA, PIGZ, PITX1, PLCB4, PLXNA2, PLXNA4, POU2F2, PPFIA3, PPP1R13L, PTCHD4, PTGER4, PTPRN, PTPRR, RASSF7, RGS5, ROBO3, ROBO4, RRAD, RUNX2, S100A6, SCG5, SERINC2, SERPINA9, SERPINB7, SIGLEC15, SLC37A2, SLC38A1, SLC7A7, SLITRK5, SORT1, SP140, ST6GAL1, ST6GALNAC5, STMN2, STMN3, STOM, STX3, STYK1, SUGCT, SYT11, TEK, TFAP2C, TGFB2, TIE1, TINAGL1, TMEM255B, TMEM40, TRIM38, TRIM55, TRIM58, TRIML2, TRPV2, UNC13A, VANGL2, VGF, ZIC2, ZNF185, ZNF300, ZNF506, ZNF518A, ZNF608, ZSWIM4
Column: cr20164x8.xlsx-Late_passage-UP_regulated-Supplementary_information_Table_S2_Up-_and_downregulated_genes_in_SIRT6_hMSCs_relative_to_WT_hMSCs_late_passage
Caption: Up- and downregulated genes in SIRT6−/− hMSCs relative to WT hMSCs (late passage)  Click here for additional data file

Genes (346): ABI3BP, ACTA2, ACTC1, ADAM23, ADAMTS14, ADAMTSL4, ADGRL1, ADGRL2, AKR1C1, ALDH1L2, ALDH5A1, ALPL, ANGPT1, ANXA10, ARSJ, ARSL, ATOH8, ATP10A, B3GALNT1, BAALC, BAG2, BCAM, BDKRB1, BDKRB2, BMERB1, BST1, C11orf96, C1S, CA11, CA12, CACNA1A, CBLB, CCDC80, CCDC85A, CCL2, CD24, CD70, CDC42EP5, CDH6, CELF2, CEMIP, CEND1, CGA, CGREF1, CHI3L1, CHSY3, CIB2, CILP2, CKB, CLDN11, CLMP, CLU, COL12A1, COL3A1, COL4A6, COL5A2, COL5A3, COL6A3, COL9A2, COLEC12, COPZ2, CPQ, CRABP2, CRLF1, CSDC2, CXCL3, CXCL6, CYTL1, DGAT2, DIRAS1, DKK1, DLK1, DLX1, DLX2, DNAJB4, DNER, DOCK6, DOK5, DPYSL3, DUSP2, EBF2, ECHDC2, EFEMP1, EGR1, ELFN1, ELFN2, EMILIN1, ENPP2, EPB41L3, EPB41L4B, EPHX1, EPOP, EREG, ERRFI1, ESM1, F2RL1, FAIM2, FAM107B, FAM171B, FERMT1, FGF2, FKBP11, FLT1, FOS, FOSB, FOXF1, FRRS1L, FRZB, FST, FZD7, GAB2, GAL, GALNT14, GALNT15, GALNT18, GALNT5, GATA2, GBP2, GDF5, GEM, GFRA1, GLIS1, GMPR, GNG2, GPC6, GPR135, GPX7, GREM2, GRIA1, GRK5, HAND2, HAS2, HCLS1, HEPH, HHIP, HHIPL1, HIP1, HMOX1, HOXB3, HSPB8, HTRA3, ID2, IGFBP2, IGFBP3, IGFBP6, IKZF2, IL1R1, INPP5F, INSYN1, ITGBL1, ITPR1, JAG2, KAZALD1, KAZN, KCNC4, KCND1, KCNK1, KISS1R, KITLG, KRT19, KRTAP1-1, KRTAP1-5, KRTAP4-12, KSR1, LAMA4, LAMA5, LDB2, LIPG, LITAF, LMOD1, LMTK3, LPAR1, LRFN5, LRRC1, LRRC15, LRRC17, LRRN1, LTBR, LXN, MAB21L1, MAB21L2, MALL, MAN1C1, MATN2, MDK, MEIS1, MEIS3, MEST, MFAP4, MFAP5, MGARP, MGAT3, MGST2, MMP1, MRAS, MXRA5, MYPN, NALCN, NDRG4, NEFH, NEFM, NFASC, NIBAN1, NID2, NLRP2, NMB, NOTCH3, NPAS1, NPAS2, NPR3, NPTX1, NPTXR, NPW, NQO1, NR2F1, NR4A2, NTN4, NTS, NUDT19, NUDT6, NUPR1, NXPH4, NYNRIN, OLFM2, OSGIN1, P2RX6, P3H2, P4HA3, PARP12, PARVB, PBX1, PCDH18, PCDH9, PCDHA11, PCDHB16, PCDHGA10, PCDHGB6, PCOLCE2, PDE4A, PDE7B, PDGFRA, PDGFRL, PDZRN3, PGF, PID1, PIR, PITPNC1, PLAT, PLCD4, PLEKHG4, PLPP3, PLPP5, PLPPR3, POSTN, PRDM16, PRDM8, PRICKLE1, PRKD1, PRRT3, PRRX2, PRSS12, PRTFDC1, PTGES, PTGS1, PTGS2, PTX3, PXYLP1, RAB27B, RAMP1, RASD1, RASD2, RASL10B, RASSF8, RBP1, RBPMS2, RDH10, RGS2, S1PR3, SAMD11, SCARA3, SCG2, SCN1B, SCUBE3, SEMA3A, SEMA6B, SEPTIN5, SERPINE2, SERPINF1, SH2D4A, SHC4, SHROOM2, SIRT6, SLC12A6, SLC12A7, SLC16A4, SLC18B1, SLC1A1, SLC5A3, SLC7A11, SLITRK1, SMAD6, SMIM10, SOBP, SOCS2, SOX4, SOX8, SPOCK1, SPTBN2, SSX2IP, ST3GAL5, STEAP1B, STK32B, SULF1, SULF2, SVEP1, TACSTD2, TAFA5, TBX2, TCEAL7, TCF21, TENT5A, TFAP2A, TFPI, TIPE3, TMEFF2, TMEM119, TMEM132B, TMEM151A, TMEM200B, TMEM59L, TNC, TNFAIP2, TNFRSF11B, TNFSF9, TP53I11, TRH, TRPV4, TTYH2, TXNRD1, UNC5B, VSTM2L, WWTR1, XYLT1, ZNF154, ZNF469, ZNF804A
Column: cr20164x8.xlsx-Late_passage-DOWN_regulated-gene
Caption: Up- and downregulated genes in SIRT6−/− hMSCs relative to WT hMSCs (late passage)  Click here for additional data file

Paper: PMC4746611
